Paper: PMC4761963
Gene lists read by software from the paper's tables and supplementary files (Rummagene). Names were converted to human gene symbols, whatever the organism studied; row order is not kept.

Column: srep20807-s2.xls-Table_S3-_1-Supplementary_Table_S3-_1_Differentially_up-regulated_genes_by_PAX6-a_OCT4_KLF4_transduction_162_genes
Caption: Supplementary Tables S1-S4, S9
Genes (160): SLC9A9 PTAFR CHST4 ABI3BP FAM13C MOXD1 ITGAX TGM2 PITPNM1 PDZRN4 GPRC5B LHFPL6 C2CD4A ATP2B2 ANGPTL2 ITGA2 CHST2 ZNF474 SEL1L3 TNFSF4 TSPAN12 KRT2 HES5 RBP4 KCNJ12 FMO1 SLC26A2 AP1S2 CPNE6 ELFN1 CLU RAB6B IP6K3 CD101 MRAP2 SERPINB12 BPI KCNJ18 MGAM CA3 SPRR4 SERPINE2 FN1 ARHGAP29 KRT4 KLHL13 SORD FMN1 CDH2 S1PR3 CDH6 LBH ANO4 EPS8 DYNAP TMTC2 NAV2 LTBP1 TMEM98 SLC38A4 SLN SCNN1G NRCAM TLL2 EPHX4 TENM4 SERPINI1 DIXDC1 SLC22A13 PSAT1 MAMDC2 SLC60A1 CHGA SYTL3 EPGN PPP1R3C CLC JPH2 TEX101 SHISAL1 STEAP4 PTGS1 CTSS S1PR1 GUCY1B1 ID4 HECTD2 PAQR3 BACH2 SCARA3 CABLES1 ADH7 RGMA NKAIN4 OSBPL6 CRYAB BMX TNNT3 OR6B2 CREB3L1 VAV3 SLC40A1 DMRTA2 SLC16A4 KIF16B SLC9A2 KRT3 DCN PTGIS ADAT1 CPM MUC21 DRC10 FBLN2 CTH CD22 COL8A1 ASB2 RPS6KA2 KRT27 ZFYVE28 SERPINA9 TMEM221 SLC39A8 GSTCD KBTBD11 EGF MSMB DRC7 SLC4A4 PARM1 STX11 PPBP KRT24 CDH18 NTNG1 ADPRHL1 CACNA1I PLA2G7 LRRK1 BOC WNT4 ADAM19 TMEM139 LYPD6 RRAGD TNFRSF8 OTOP2 H3C10 PPARG IL13RA2 LCE1F KCTD12 ARK2C ALDH8A1 CARD18 TSLP ZNF469 STAC THBS4

Column: srep20807-s2.xls-Table_S3-_2-Supplementary_Table_S3-_2_Differentially_up-regulated_genes_by_PAX6-b_OCT4_KLF4_transduction_220_genes
Caption: Supplementary Tables S1-S4, S9
Genes (218): SUSD2 SPRR2G HTR3A SLURP1 FAM178B RARRES2 LRRC69 CPA4 LCE3D HBA1 CAMK1D HRNR SPINK1 TRPM1 PSG6 CDSN CNIH3 KRT13 KRTAP1-3 CST1 TPPP3 SFTPD CPLX1 KCNJ6 KRTDAP GPR160 ANKRD45 FAM25C MYL11 LPCAT4 NOG C6orf15 TMEM63C LRRC66 PLBD1 WFDC5 CST4 FAM43A KLK1 PTPRH SFTA2 TBATA VCAN TMEM191C LIPF CRIP3 PLCG2 STAMBPL1 CERS1 SLC10A4 HSD11B2 PRDM9 PHOSPHO1 STAC2 VSIG10L CSTA WFDC12 KRT76 RGS9 TPRG1 GBA3 DNASE1L3 SOD3 CLIC3 TNS1 HS3ST6 TIPE3 APCDD1 KRTAP27-1 TLX2 PHGR1 TRIM49C ATP2A3 CRCT1 CRNN NTRK2 RHBG CST2 SLC6A7 INS GDF3 SMOX CRYM ODAM KRT18 LYNX1 PRSS3 SCGB3A2 FABP9 ESAM WDFY4 PCSK6 HAS1 LYPD8 PSCA GLRA2 EEF1A2 SULT1B1 ALOX12B DLX3 KRT1 INS-IGF2 NXF3 LTF GDPD3 UNC5CL TMPRSS11E ERP27 IGF2 DGAT2 SLFNL1 GAST LCE3A CYP4F22 VSIG2 NKX2-8 VIPR1 IL33R SULT1A2 LANCL3 CYP4B1 CD86 PRB1 FOXA2 COL3A1 SPRR1B KLK15 CYP2C18 CBY2 KRT20 AMN PSG1 TAMALIN CYP2W1 ADAMTS14 ASTN1 CAPN8 CCDC3 CRHBP DPEP1 VWF TRPC7 IGFBP6 TMEM45A BGN SOAT2 COL5A2 HSPB8 SDR9C7 LGALS9 BTK TNXB RPTN CRYBA2 SPINK5 THEM5 GKN2 ASTL CNFN TRIM49 LGALS7 LY6D KRT10 NMB ENTREP1 KRTAP24-1 ALOXE3 PAMR1 ROBO4 CALB1 DNAJC15 TOGARAM2 PLA2G4D SPON2 PTP4A3 ZNF385D GPRIN2 PSTPIP1 KRTAP3-2 PRELP CST9 KRT12 LGALS9B FBP1 AQP1 ENDOU PPP1R1B TTYH1 RHOF TH PLA2G3 SERPINA12 LCN12 SLC26A7 CLDN17 IL36B CES4A SNTA1 TMEM151A ACER1 MMP13 FETUB KRTAP13-2 BRINP2 MOB3B BMP7 EFS RDH12 KATNAL2 SPRR2B HBA2 TNNT2 KCNK12 AQP5 CD248 CEACAM21 NTS VGLL1

Column: srep20807-s2.xls-Table_S4-Unnamed_3
Caption: Supplementary Tables S1-S4, S9
Genes (58): ZNF589 VDR EP300 NR3C1 FOXJ2 POU2F1 ZBTB7A CEBPD MEF2A PAX6 YY1 LMO2 TGIF1 DEAF1 POU3F1 ARID5B ATF6 CUX1 PAX8 POU5F1 SOX9 BPTF NFIL3 ETS1 PPARG TFCP2 MAZ FOXP1 TBP HLTF MTF1 SMAD3 ZBTB7B ETV7 ZNF143 BCL6 ZBTB33 REST SRF ZNF350 DBP NFE2L1 TP53 EGR1 ZNF384 TOPORS TEAD2 IRF2 HSF1 SP3 ZBTB14 RBPJ TFAP4 ZNF219 ARNT ZBTB6 MAF CEBPG
